Paper: PMC12278146
Gene lists read by software from the paper's tables and supplementary files (Rummagene). Names were converted to human gene symbols, whatever the organism studied; row order is not kept.

Column: bmjopen-15-7-s003.pdf-0-ID
Genes (11): CD36 EDA EDAR GJB6 GP2 GP5 GP6 GTPBP1 NECTIN1 NR1I3 NR1I4
